Paper: PMC8513963
Gene lists read by software from the paper's tables and supplementary files (Rummagene). Names were converted to human gene symbols, whatever the organism studied; row order is not kept.

Column: AIAN-24-630.nxml--Gene_gene_product
Genes (6): ADCY5 ANO3 GCH1 GNAL RELN SGCE
